Paper: PMC10614035 (part 2 of 3)
Source: Rummagene, which extracts columns of genes from supplementary tables. Genes are given as human symbols even where the study used another organism, and not in the table's order.

Column: 2022_281869_LUTGE_SUPPL_TABLES4.xlsx-Chromothripsis-Symbol
Genes (690): ABCA3, ABCB9, ACBD6, ACTR1B, ADAMTSL5, ADGRE5, ADGRG3, AGK, AHNAK, AHSP, AKIRIN1, ALAS2, ALDH5A1, AMMECR1L, AMN1, AMY2B, ANKAR, ANKRD42, ANKRD46, ANKRD50, ANLN, APOLD1, AQP3, AQP7, ARHGAP32, ARHGDIA, ARHGEF25, ARHGEF4, ARID3C, ARIH2, ARRDC4, ARV1, ASF1A, ASMT, ASPM, ASRGL1, ATOSB, ATP6V1G1, ATP7B, ATP8B1, ATP8B2, AXL, B4GALT6, BATF3, BBS10, BCL7B, BCLAF3, BEX3, BHLHA15, BHLHE40, BIRC5, BIVM, BMAL2, BPI, BUD31, C10orf88, C12orf56, C2orf68, C5orf34, C8orf88, CA1, CA9, CACNA1G, CALB1, CALD1, CAMK1, CAMSAP2, CAPS2, CARD9, CARF, CBX6, CCDC149, CCDC150, CCDC191, CCDC39, CCDC88C, CCN6, CCNB1IP1, CCNI, CCR6, CD109, CD274, CD36, CD44, CD63, CDC25A, CDC42, CDC42BPA, CDC45, CDC6, CDCA2, CDCA5, CDCA8, CDH1, CDK16, CDKN1A, CDS2, CDT1, CELF3, CENPF, CENPQ, CEP43, CEP55, CERCAM, CGREF1, CHAF1B, CHIC1, CHP1, CHST10, CKAP2L, CLCN2, CLEC4D, CLEC7A, CLIC1, CLMP, CLPX, CNKSR3, CNR2, COA5, COL27A1, COL6A3, CPED1, CPNE7, CPT1C, CPVL, CRYBG2, CRYZL1, CSF2RA, CSNK2A2, CSRNP1, CSTA, CTRC, CUTC, CUX1, CYTH2, DAG1, DAPK1, DCHS2, DCLRE1B, DDX10, DDX17, DDX3X, DDX60, DEPDC1B, DGCR6, DHCR7, DIDO1, DLG4, DMTN, DMXL2, DNAAF10, DNAJB5, DNLZ, DOK3, DPF1, DRC3, DSTN, DTL, DUOX1, DXO, DYNC1LI1, DYSF, EDN1, EDN2, EFHD2, EGFL8, EHD4, EIF4ENIF1, EIF4H, ELAPOR2, ELOVL7, EMC2, EMP1, EMP3, ENPP3, ENTREP2, EOMES, EPCAM, EPCIP, EPHA2, EPS8, EPS8L1, ETFBKMT, EXOC3L1, EXOSC3, EYA3, F11R, FAAH, FAM13A, FAM184A, FAM227A, FASN, FASTKD4, FBLN2, FBN1, FBRS, FBXO22, FBXO4, FCRL2, FCRL4, FGF22, FHIP1A, FKBP9, FKTN, FLNC, FLT4, FMNL2, FOSL1, FOXF1, FOXJ1, FOXO6, FOXRED1, FPGT, FPR1, FRA10AC1, FRMD4B, FRMD5, FSTL3, G0S2, GAPT, GARIN5A, GBP3, GCSH, GJA3, GJB6, GJC1, GLCCI1, GLIPR1L1, GLTP, GMPR2, GNAI3, GP5, GPC1, GPR174, GPR65, GPRC5B, GPRIN3, GPSM1, GRIN3A, GRM3, GTF2F1, GUSB, H1-7, HAL, HBA1, HBA2, HBB, HBD, HCAR1, HCFC1, HERC2, HERPUD2, HGH1, HIPK1, HJURP, HK3, HMGCR, HMGCS1, HPCAL4, HSPA1A, HSPA1B, HSPA6, IDS, IFIT1, IFNAR1, IFNG, IFT25, IGF1, IGIP, IL10, IL11, IL22RA1, IL4I1, IL7R, ILDR2, INAVA, INHBA, IPPK, IQCC, IQGAP3, IQSEC3, IRAK3, ISL2, ITM2C, ITPKC, JAG2, JAM3, JPT1, KALRN, KAT5, KCNK9, KCTD20, KDM2A, KDSR, KICS2, KIF14, KIF18B, KIF1B, KIF26B, KIF4A, KIF7, KIFC1, KLF16, KLHL18, KLHL27, KMO, KPNB1, KRABD5, KRT8, LACTB2, LAMC3, LEAP2, LGALS2, LILRA2, LIMD1, LMNA, LONRF2, LPXN, LRRC23, LRRC27, LRRC59, LRRC8A, LUC7L3, LVRN, LYZ, LZTS3, MACC1, MAFB, MAK, MANEAL, MAP7D1, MAPK8IP1, MAPRE1, MARCHF1, MATCAP1, MCAM, MCM4, MCTP1, MDK, MED7, MEIS2, MELK, METTL23, METTL4, MIOX, MITD1, MIX23, MMGT1, MMP8, MOGAT2, MOSMO, MRPL35, MRPS25, MS4A1, MS4A14, MS4A3, MS4A7, MSLN, MSS51, MTAP, MTBP, MTNAP1, MTSS2, MTX1, MUC1, MVD, MVK, MYADM, MYD88, MYL12BP2, MYO10, NACAD, NAP1L2, NAT14, NBL1, NBPF6, NDRG4, NECAB1, NEMP1, NFAM1, NFIX, NFKBIB, NHSL1, NIPSNAP3B, NKAIN4, NOP16, NRAS, NRP2, NT5DC2, NUB1, NUP43, NUSAP1, OLFM4, OR56B1, OSGEPL1, OTOGL, OVCH1, OXSR1, P2RX5, P2RY10, PADI2, PADI4, PAGE2, PAGE2B, PAK6, PALLD, PANX1, PAPSS2, PARD6A, PARP6, PBK, PCED1B, PCGF1, PCSK1N, PDE6C, PDZD8, PERP, PEX3, PGBD2, PHF24, PHF6, PHF7, PHKA1, PIANP, PINX1, PITX1, PIWIL2, PKMYT1, PKN3, PLA2G7, PLCD1, PLCE1, PLEK2, PLEKHG2, PLP2, PLS3, PLXDC2, POGLUT2, POLDIP3, POLQ, PPA1, PPL, PPM1E, PPM1F, PPM1H, PPT2, PRDM6, PREPL, PRKCD, PRKCG, PRR11, PRR7, PRSS21, PSIP1, PSMD9, PTAFR, PTER, PTK7, PTPN23, PTPRB, PTPRK, PTTG1IP, PURA, RAB25, RAB28, RAB32, RAB39B, RAB9B, RALGDS, RASIP1, RASSF8, RBM20, RBM4B, RELA, RELL1, RETREG1, RGL1, RHBDF1, RHOA, RHOU, RIBC2, RIMS2, RIN1, RMI1, RNF146, RNF157, RNF170, RNPS1, RPS6KA3, RPS6KA6, RREB1, RRM2, RTN2, RTN3, RUSC1, S100A10, S100A2, S100A8, SAMD12, SAPCD2, SATB2, SBSPON, SDC1, SEC23IP, SELENOS, SHCBP1, SIGLEC10, SIRPB1, SKA3, SLC13A4, SLC16A4, SLC22A31, SLC24A2, SLC24A4, SLC26A2, SLC35E4, SLC43A3, SLC46A3, SLC47A1, SLC4A1, SLC60A1, SLC8B1, SMAD9, SMARCA2, SMARCD1, SMPD4, SMPDL3B, SNAPC3, SNCA, SNTB1, SNX1, SOCS6, SOX7, SOX8, SP140, SPAG16, SPATA13, SPATA2, SPIN2B, SPIN3, SPRY4, SPRYD4, SQLE, SREBF2, SRF, STARD3NL, STK10, STOML2, STRN4, STX7, SULF2, TAF6, TANC1, TBC1D30, TCEA3, TCEAL9, TEDC1, TEFM, TEKT2, TEX48, TFAP4, TFCP2L1, TFE3, TGFB1I1, THAP5, THBS1, THBS3, TICRR, TIGIT, TIMM50, TM2D1, TMEM106B, TMEM128, TMEM168, TMEM184B, TMEM190, TMEM59L, TMEM69, TMEM80, TMEM97, TMIE, TMOD2, TNFAIP8, TNFSF10, TNFSF13B, TP53, TP53BP2, TPM4, TPX2, TRAPPC6B, TREM1, TRIM17, TRIP6, TRMT13, TROAP, TRPM2, TSBP1, TSEN2, TSNAX, TSTD3P, TTC14, TTC9C, TTLL5, TTYH2, TUBA1C, TUT7, TXN, UBALD2, UBAP1, UBE2C, UBN1, UMAD1, UNC13B, UPF2, USP2, USP51, USP6, UTS2R, VAMP3, VCAN, VDR, VIM, VLDLR, VPREB3, VPS4B, VTCN1, VWC2L, WDFY3, WDR5B, WDR74, WDR89, WHR1, WIPF2, WNT11, WNT16, XPA, XYLT1, YIPF4, YKT6, YWHAQ, YY2, ZBED11, ZBP1, ZBTB38, ZCCHC18, ZFHX4, ZFP14, ZFP3, ZFTA, ZKSCAN5, ZKSCAN7, ZNF169, ZNF248, ZNF253, ZNF260, ZNF302, ZNF322, ZNF324, ZNF33A, ZNF345, ZNF37A, ZNF418, ZNF441, ZNF442, ZNF473, ZNF493, ZNF506, ZNF512, ZNF540, ZNF572, ZNF573, ZNF578, ZNF594, ZNF606, ZNF626, ZNF652, ZNF680, ZNF691, ZNF711, ZNF737, ZNF740, ZNF75D, ZNF780A, ZNF780B, ZNF790, ZNF80, ZNF85, ZNF860, ZNF91, ZSWIM3

Column: 2022_281869_LUTGE_SUPPL_TABLES4.xlsx-BRAF-Unnamed_0; 2022_281869_LUTGE_SUPPL_TABLES4.xlsx-BRAF-ID
Genes (278): ABCB11, ABCB9, ACCSL, ADCY9, ADD3, ADGRG7, ALKBH4, AMHR2, AMIGO1, ANKDD1B, ANLN, ARHGAP32, ARHGEF35, ARHGEF37, ARHGEF5, ARL4D, ASS1, AURKB, AXL, BIRC3, BIRC5, BMAL2, C6orf52, C8orf88, CA6, CADM2, CAMK2N2, CAMSAP2, CASP10, CAVIN1, CD1A, CD1C, CDC25A, CDC25B, CDC45, CDC6, CDCA2, CDCA5, CDCA8, CDT1, CELSR2, CENPP, CEP55, CEP85, CFAP119, CFAP54, CHAF1A, CKAP2L, CKAP4, CKLF, CLN8, CMTM2, CNFN, CNKSR3, COG2, COL6A3, COPZ2, CPEB3, CPNE6, CR1, CR1L, CR2, CRB1, CRYAB, CYP11A1, CYP46A1, CYS1, DCAF5, DCBLD2, DECR2, DEPDC1B, DHRS9, DIAPH3, DLGAP1, DLGAP5, DPP4, DSP, DUSP6, E2F8, EDN1, EFCAB8, ENPP1, ENPP3, ENPP6, EP400, ERVFRD-1, ESPNL, F12, FAM107B, FAM111B, FAM184A, FARP1, FBLN2, FBXL18, FLNC, FLT4, FOLR2, FXYD6, FZD1, GALK2, GALNT9, GJA4, GJB3, GLB1L, GRHL1, HAVCR1, HBG1, HCAR1, HECW2, HHATL, HJURP, HPN, IL22RA1, INAVA, INHBA, INMT, IQGAP3, IRAK2, ISL2, KDELR3, KIAA1217, KIF14, KIF18B, KIF20A, KIF4A, KIF7, KIFC1, KLHL25, KLK4, KRT8, LIF, LPAR2, LRGUK, LRWD1, LTB4R, MACROD1, MAGED2, MAPK13, MELK, MINAR1, MIPEP, MKI67, MOB3B, MOGAT2, MPEG1, MST1R, MYO10, NABP1, NDRG2, NECAB1, NFATC4, NOL3, NOTCH4, NRP2, NUAK2, NUDT1, OR2A7, OR2B6, P2RY8, PACC1, PARP4, PARVB, PCDHB4, PCSK4, PDGFB, PDZD2, PHAF1, PHKA1, PIGZ, PITRM1, PIWIL2, PKMYT1, PLA1A, PLCL2, PLEKHA7, PLIN5, PLXNC1, PMEL, PMEPA1, POGLUT2, POLQ, PPP1R14C, PPP1R3C, PRELP, PROZ, PTCH2, PTGES3L, PTGS1, PTH2R, PTK6, PTPRB, QSOX2, RAB25, RAB38, RALGAPB, RAMP1, RBM20, RETREG1, RGL1, RGPD2, RGS12, RNF157, RRM2, RXRA, SAMD12, SAPCD2, SBK1, SCN1B, SCNN1B, SDC3, SEMA7A, SEPTIN3, SERPINE2, SERPINH1, SFTPD, SH3RF1, SIK3, SIMC1, SLC17A9, SLC25A23, SLC38A11, SLC45A3, SLC47A1, SLC9A2, SMIM23, SNED1, SORT1, SPACA9, SPC24, SPC25, SPMIP8, SPOCD1, SPRED2, SPRY4, SPTBN5, SRGAP1, SULF2, SYNE4, SYT1, TAGLN3, TANC1, TBXAS1, TCEA2, TDRD15, TFEC, TLR6, TMEM151B, TMPRSS3, TMPRSS4, TNFRSF19, TOP1MT, TPX2, TRIM59, TRIP13, TROAP, TRPM4, TSHZ2, TSPAN13, TTC12, TWSG1, UBE2C, UBTD1, UBTF, UMODL1, USH2A, USP28, VASH2, VPS37C, WDR83, WNT2B, ZC2HC1B, ZC3HAV1L, ZDHHC11, ZFHX4, ZNF287, ZNF586, ZNF727, ZSCAN4

Column: 2022_281869_LUTGE_SUPPL_TABLES4.xlsx-BRAF-Symbol
Genes (279): ABCB11, ABCB9, ACCSL, ADCY9, ADD3, ADGRG7, ALKBH4, AMHR2, AMIGO1, ANKDD1B, ANLN, ARHGAP32, ARHGEF35, ARHGEF37, ARHGEF5, ARL4D, ASS1, AURKB, AXL, BIRC3, BIRC5, BMAL2, C6orf52, C8orf88, CA6, CADM2, CAMK2N2, CAMSAP2, CASP10, CAVIN1, CD1A, CD1C, CDC25A, CDC25B, CDC45, CDC6, CDCA2, CDCA5, CDCA8, CDT1, CELSR2, CENPP, CEP55, CEP85, CFAP119, CFAP54, CHAF1A, CKAP2L, CKAP4, CKLF, CLN8, CMTM2, CNFN, CNKSR3, COG2, COL6A3, COPZ2, CPEB3, CPNE6, CR1, CR1L, CR2, CRB1, CRYAB, CYP11A1, CYP46A1, CYS1, DCAF5, DCBLD2, DECR2, DEPDC1B, DHRS9, DIAPH3, DLGAP1, DLGAP5, DPP4, DSP, DUSP6, E2F8, EDN1, EFCAB8, ENPP1, ENPP3, ENPP6, EP400, ERVFRD-1, ESPNL, F12, FAM107B, FAM111B, FAM184A, FARP1, FBLN2, FBXL18, FLNC, FLT4, FOLR2, FXYD6, FZD1, GALK2, GALNT9, GJA4, GJB3, GLB1L, GRHL1, HAVCR1, HBG1, HCAR1, HECW2, HHATL, HJURP, HPN, IL22RA1, INAVA, INHBA, INMT, IQGAP3, IRAK2, ISL2, KDELR3, KIAA1217, KIF14, KIF18B, KIF20A, KIF4A, KIF7, KIFC1, KLHL25, KLK4, KRT8, LIF, LPAR2, LRGUK, LRWD1, LTB4R, MACROD1, MAGED2, MAPK13, MELK, MINAR1, MIPEP, MKI67, MOB3B, MOGAT2, MPEG1, MST1R, MYL12BP2, MYO10, NABP1, NDRG2, NECAB1, NFATC4, NOL3, NOTCH4, NRP2, NUAK2, NUDT1, OR2A7, OR2B6, P2RY8, PACC1, PARP4, PARVB, PCDHB4, PCSK4, PDGFB, PDZD2, PHAF1, PHKA1, PIGZ, PITRM1, PIWIL2, PKMYT1, PLA1A, PLCL2, PLEKHA7, PLIN5, PLXNC1, PMEL, PMEPA1, POGLUT2, POLQ, PPP1R14C, PPP1R3C, PRELP, PROZ, PTCH2, PTGES3L, PTGS1, PTH2R, PTK6, PTPRB, QSOX2, RAB25, RAB38, RALGAPB, RAMP1, RBM20, RETREG1, RGL1, RGPD2, RGS12, RNF157, RRM2, RXRA, SAMD12, SAPCD2, SBK1, SCN1B, SCNN1B, SDC3, SEMA7A, SEPTIN3, SERPINE2, SERPINH1, SFTPD, SH3RF1, SIK3, SIMC1, SLC17A9, SLC25A23, SLC38A11, SLC45A3, SLC47A1, SLC9A2, SMIM23, SNED1, SORT1, SPACA9, SPC24, SPC25, SPMIP8, SPOCD1, SPRED2, SPRY4, SPTBN5, SRGAP1, SULF2, SYNE4, SYT1, TAGLN3, TANC1, TBXAS1, TCEA2, TDRD15, TFEC, TLR6, TMEM151B, TMPRSS3, TMPRSS4, TNFRSF19, TOP1MT, TPX2, TRIM59, TRIP13, TROAP, TRPM4, TSHZ2, TSPAN13, TTC12, TWSG1, UBE2C, UBTD1, UBTF, UMODL1, USH2A, USP28, VASH2, VPS37C, WDR83, WNT2B, ZC2HC1B, ZC3HAV1L, ZDHHC11, ZFHX4, ZNF287, ZNF586, ZNF727, ZSCAN4

Column: 2022_281869_LUTGE_SUPPL_TABLES4.xlsx-KRAS-Unnamed_0; 2022_281869_LUTGE_SUPPL_TABLES4.xlsx-KRAS-ID
Genes (86): ALAS2, ARL9, ARRB2, ASMT, ATG4B, BMP3, BTBD3, C12orf56, CADM2, CDCP1, CDH20, CHL1, COL10A1, COL13A1, COL27A1, CRYBG3, CTTNBP2, DLG2, EGR2, ENTREP2, ESAM, FAM241B, FLT4, FNDC3B, FOXP2, FXYD6, GLB1L, GRIK3, HID1, IFI27, IL4I1, ISL2, JCHAIN, LGR4, LMAN1, LONRF2, LRCOL1, LRRC34, MAF, MAFA, MAP9, MAPT, MDK, MEIS2, MMEL1, MOB3B, MSRA, NADSYN1, NFIX, NKAIN4, NXT2, P3H2, PARM1, PATL2, PDLIM7, PITX1, PLCB1, PLD5, PLOD3, PPM1E, PROSER2, PRPH2, PRRX1, PSTPIP2, PTK7, PTPRK, RALY, RBAK, RIMS2, SERPINE2, SH3BP4, SOX11, SPATA22, SYN2, TADA1, TLDC2, TNFRSF19, TRPC1, UNC13B, VSIG2, WDR87, WSCD2, ZNF611, ZNF654, ZNF714, ZNF727

Column: 2022_281869_LUTGE_SUPPL_TABLES4.xlsx-KRAS-Symbol
Genes (87): ALAS2, ARL9, ARRB2, ASMT, ATG4B, BMP3, BTBD3, C12orf56, CADM2, CDCP1, CDH20, CHL1, COL10A1, COL13A1, COL27A1, CRYBG3, CTTNBP2, DLG2, EGR2, ENTREP2, ESAM, FAM241B, FLT4, FNDC3B, FOXP2, FXYD6, GLB1L, GRIK3, HID1, IFI27, IL4I1, ISL2, JCHAIN, LGR4, LMAN1, LOC102723407, LONRF2, LRCOL1, LRRC34, MAF, MAFA, MAP9, MAPT, MDK, MEIS2, MMEL1, MOB3B, MSRA, NADSYN1, NFIX, NKAIN4, NXT2, P3H2, PARM1, PATL2, PDLIM7, PITX1, PLCB1, PLD5, PLOD3, PPM1E, PROSER2, PRPH2, PRRX1, PSTPIP2, PTK7, PTPRK, RALY, RBAK, RIMS2, SERPINE2, SH3BP4, SOX11, SPATA22, SYN2, TADA1, TLDC2, TNFRSF19, TRPC1, UNC13B, VSIG2, WDR87, WSCD2, ZNF611, ZNF654, ZNF714, ZNF727

Column: 2022_281869_LUTGE_SUPPL_TABLES4.xlsx-NOTCH1-Unnamed_0; 2022_281869_LUTGE_SUPPL_TABLES4.xlsx-NOTCH1-ID
Genes (97): AAAS, ADCY9, ADGRG7, ALAS2, AMMECR1, ANKRD33B, ANO5, ARHGEF37, ARHGEF4, ASTL, BDKRB2, C20orf204, C3orf52, CACNA1B, CCR1, CD93, CHI3L2, CLEC9A, CLN8, CNFN, CNNM1, COL5A2, CR1, CRYBA4, CTSG, CXCL3, DNAH2, DOK7, DSP, ENPP3, ETV5, F2RL2, FAM174B, FOXJ1, FOXP2, GJB7, GNA15, GP6, H2AC25, HBA1, HBA2, HBB, HBD, HBG2, HBM, HDC, HP, KLK4, LGALS3, LHFPL6, LRMDA, MANSC1, MCEMP1, MOB3B, MSI2, MYO18B, NEU4, NLRP3, NOTCH4, NRIP1, OCA2, ODAD1, OSCAR, P4HA2, PDZK1IP1, PMEPA1, POU6F2, PPP1R14C, PRAM1, PYGL, RAB32, RASGRP4, RETREG1, RGPD1, SEC14L5, SELENBP1, SEPTIN3, SERPINE2, SH3BGRL2, SLC44A5, SLC45A3, SLC4A10, SLC7A5, SMIM24, SMOX, SNCA, SPACA9, SPAG17, SPTBN5, TM6SF1, TMEM176B, TMPRSS4, USP6, VEGFA, WASF3, ZNF300, ZSCAN4

Column: 2022_281869_LUTGE_SUPPL_TABLES4.xlsx-NOTCH1-Symbol
Genes (98): AAAS, ADCY9, ADGRG7, ALAS2, AMMECR1, ANKRD33B, ANO5, ARHGEF37, ARHGEF4, ASTL, BDKRB2, C20orf204, C3orf52, CACNA1B, CCR1, CD93, CHI3L2, CLEC9A, CLN8, CNFN, CNNM1, COL5A2, CR1, CRYBA4, CTSG, CXCL3, DNAH2, DOK7, DSP, ENPP3, ETV5, F2RL2, FAM174B, FOXJ1, FOXP2, GJB7, GNA15, GP6, H2AC25, HBA1, HBA2, HBB, HBD, HBG2, HBM, HDC, HP, IGL, KLK4, LGALS3, LHFPL6, LRMDA, MANSC1, MCEMP1, MOB3B, MSI2, MYO18B, NEU4, NLRP3, NOTCH4, NRIP1, OCA2, ODAD1, OSCAR, P4HA2, PDZK1IP1, PMEPA1, POU6F2, PPP1R14C, PRAM1, PYGL, RAB32, RASGRP4, RETREG1, RGPD1, SEC14L5, SELENBP1, SEPTIN3, SERPINE2, SH3BGRL2, SLC44A5, SLC45A3, SLC4A10, SLC7A5, SMIM24, SMOX, SNCA, SPACA9, SPAG17, SPTBN5, TM6SF1, TMEM176B, TMPRSS4, USP6, VEGFA, WASF3, ZNF300, ZSCAN4

Column: 2022_281869_LUTGE_SUPPL_TABLES4.xlsx-SF3B1-Unnamed_0; 2022_281869_LUTGE_SUPPL_TABLES4.xlsx-SF3B1-ID
Genes (579): AACS, ABCA1, ABCA3, ABCC5, ABCG2, ABHD10, ACAD8, ACHE, ACTR5, ADAM11, ADAMTS17, ADGRE5, ADGRF3, ADK, ADORA2A, AIRE, AK9, AKAP6, ALAS2, ALDH8A1, AMIGO1, AMN, ANAPC5, ANLN, AP5S1, APBB3, ARC, AREG, ARG2, ARGLU1, ARHGAP22, ARHGAP32, ARHGEF16, ARID3C, ARMC5, ASPM, ATG2B, ATP1B3, ATP7B, ATP9A, ATRNL1, AVIL, BAIAP2, BIN2, BIRC3, BMI1, BMPR1A, BTLA, C17orf107, C1S, C1orf174, C20orf203, C5orf47, C8orf88, CA1, CA5A, CADM4, CAMK4, CAMSAP2, CAPN11, CARD6, CATSPERT, CBARP, CBX3, CCDC126, CCDC14, CCDC18, CCDC88A, CCL25, CCNG2, CD177, CD80, CDC27, CDC45, CDCP2, CDH1, CDH15, CDH3, CDK5RAP3, CDKN1A, CDT1, CENPK, CGGBP1, CIMAP1C, CISH, CKM, CLDN4, CLSTN3, CNKSR3, CNPY2, CNTROB, COA1, COA5, COG2, COL1A1, COLEC11, COMMD3, COQ4, CPLX1, CPT1C, CRACDL, CREM, CRYAA, CRYBA4, CRYBB1, CSNK2A3, CSTPP1, CTF1, CYB561D1, CYTH2, DAPP1, DAZL, DCAF5, DCBLD2, DDX46, DGKD, DLG4, DMAP1, DMTF1, DNAH17, DNAJB5, DNAJC10, DNAJC17, DPEP2, DPF3, DPH5, DPYSL4, DRAM2, DRD4, DRP2, DTL, DTNBP1, DUSP4, DUSP5, DVL3, DYRK2, E2F4, EBF1, ECI2, EDN3, EEF2K, EFHC1, EFHD2, EHD4, ELMO1, ELOF1, ELOVL7, EMILIN2, EMP3, ENPP1, ENPP3, EP400, EPDR1, EPHA2, ERICH3, ERV3-1, ESF1, ESRRB, F11R, FAM131C, FAM184A, FAM227A, FANCD2, FBLN1, FBLN2, FBN1, FBXO41, FBXO9, FCRL1, FCRL2, FCRL3, FCRL4, FGFR4, FGR, FIRRM, FKBP14, FKBP3, FLG, FLNC, FN3K, FOSL1, FOSL2, FOXE3, FOXJ1, FOXP2, FOXRED1, FPGT-TNNI3K, FRMD5, FRS2, FSCN1, FSTL3, FTCDNL1, FUT1, FZD7, GABBR1, GADD45G, GALNT9, GARIN5A, GASK1A, GCSAML, GCSH, GEN1, GK5, GLRA3, GNG12, GOPC, GPC1, GPR137C, GPR176, GPT2, GRIA3, GRIK2, GSTA4, GYPB, H1-0, HACD2, HACL2, HAPLN2, HAUS5, HAVCR1, HHIPL1, HINT1, HJURP, HLF, HMGCS1, HNRNPD, HOMER3, HP, HPCAL4, HSPA1A, HTRA2, HYDIN, IFI30, IFI44L, IL13RA1, IL17REL, IL19, IL22RA1, IL4R, IMPDH2, INF2, ING5, INO80B, INTS6, INTS7, IQANK1, IQCC, IQGAP2, IRAK1BP1, IRAK4, IRF6, ITGA10, ITGB4, ITIH3, JAG2, JARID2, JKAMP, JPT1, KATNIP, KCNIP2, KCNK9, KDM4B, KIAA1217, KIF21B, KIF27, KIF4A, KIF7, KIFC1, KISS1R, KLF16, KMT5C, KRT8, KRTAP16-1, KTN1, L1CAM, LAMC3, LARGE1, LDB1, LGALS3, LIMK2, LIPG, LMF2, LMOD1, LMOD3, LOC124900467, LOC441239, LONRF3, LOXL2, LRCOL1, LRRC41, LRRC4B, LRRC8A, LSM10, LTB4R, LY6G5B, LY9, LZTR1, MAGEA8, MAP3K7, MARVELD1, MARVELD2, MCAM, MCEMP1, MEPCE, MICB, MIOX, MLX, MMP15, MMP21, MMP9, MOB3B, MOGAT2, MORC4, MPIG6B, MPP7, MR1, MRGPRX4, MSX1, MTERF2, MUC1, MVD, MX1, MYBL1, MYH11, MYL9, MYO1D, MYO7B, N4BP3, NAGK, NDEL1, NDRG1, NDRG4, NDUFAF6, NECAB1, NECTIN2, NEDD4, NFASC, NHLRC1, NHSL1, NICN1, NKTR, NLRP2B, NMB, NOTCH2, NOTCH4, NPHP4, NPTX1, NR4A1, NRARP, NRIP1, NRP2, NRXN2, NTN4, OBSCN, OPTC, OR51B4, ORMDL1, OXCT2, OXSR1, P2RX6, P2RY11, PACSIN1, PALD1, PCCA, PCDHB15, PCP2, PCYT1A, PDE8A, PEBP4, PELI3, PFKFB3, PFKFB4, PHLDA2, PI16, PIK3C3, PIK3CB, PIPOX, PITPNM3, PKD2, PLAC8, PLAG1, PLAGL1, PLCH2, PLEKHG4B, PLGLB1, PLPP2, PLPP5, PLXNB1, PNMA8A, POLR3G, POM121L2, PPAN, PPM1M, PPP1R2C, PPP1R3C, PROC, PSD2, PTCH2, PTK2, PTPN1, PTPN5, PTPRB, PTPRH, PTPRK, PXDN, PXDNL, R3HDM4, RAB3IL1, RAI1, RALGAPA2, RALGDS, RAPSN, RASD2, RBM43, RCAN2, RDH14, RELCH, RELL1, RFNG, RGL4, RGMB, RGPD5, RGS16, RHBDD1, RHBDF1, RHOU, RIBC2, RIGI, RILP, RILPL2, RIN1, RLN3, RNASE3, RNF112, RNF157, RNFT1, RNGTT, RSPO1, RTL8C, S100A10, S100A14, S1PR2, SAPCD2, SATB2, SCML1, SCN3B, SCN5A, SCPEP1, SDK1, SEMA3B, SEMA3D, SEMA3F, SESN1, SFSWAP, SH2B2, SH3BP2, SHB, SHC1, SIPA1L3, SIRAL2, SLAMF1, SLC1A3, SLC22A13, SLC22A14, SLC25A30, SLC2A3, SLC38A1, SLC46A2, SLC4A1AP, SLC51A, SLC7A5, SLC9A1, SNPH, SNX33, SOCS3, SOCS6, SOX8, SPAST, SPATA20, SPATA21, SPATA24, SPDEF, SPRY4, SPTA1, SPTAN1, SRRM5, STARD7, STARD8, STK32B, SUN1, SYNGR4, SYT11, TANC1, TAS1R1, TAS2R5, TATDN2, TCEAL5, TCEANC, TCIRG1, TEKT3, TGM1, THYN1, TICAM1, TIMD4, TIMM10, TJP2, TMEM106B, TMEM132B, TMEM175, TMEM200A, TMEM88, TMPO, TNR, TNXB, TOP3A, TPR, TPTE2, TRAK2, TREML2, TRH, TRIM45, TRIM9, TRMT10A, TRPM1, TRPV3, TSPAN33, TTI1, TTLL3, TTYH2, TUBA1C, TUBB2A, TXN, UBA3, UBA7, UBE2E3, UBE2G2, UQCC1, USP18, USP2, USP33, USP6, VDR, VIM, VPS45, WASHC5, WBP1, WDR12, WDR25, WFDC2, WHR1, WIF1, WLS, WNK3, WNT11, WSCD2, XXYLT1, YBX2, ZBED5, ZBTB9, ZC3H11B, ZC3H12B, ZDHHC14, ZFHX4, ZHX1, ZMAT3, ZNF142, ZNF197, ZNF311, ZNF318, ZNF41, ZNF454, ZNF469, ZNF516, ZNF548, ZNF556, ZNF585A, ZNF76, ZNF792, ZNF91

Column: 2022_281869_LUTGE_SUPPL_TABLES4.xlsx-SF3B1-Symbol
Genes (580): AACS, ABCA1, ABCA3, ABCC5, ABCG2, ABHD10, ACAD8, ACHE, ACTR5, ADAM11, ADAMTS17, ADGRE5, ADGRF3, ADK, ADORA2A, AIRE, AK9, AKAP6, ALAS2, ALDH8A1, AMIGO1, AMN, ANAPC5, ANLN, AP5S1, APBB3, ARC, AREG, ARG2, ARGLU1, ARHGAP22, ARHGAP32, ARHGEF16, ARID3C, ARMC5, ASPM, ATG2B, ATP1B3, ATP7B, ATP9A, ATRNL1, AVIL, BAIAP2, BIN2, BIRC3, BMI1, BMPR1A, BTLA, C17orf107, C1S, C1orf174, C20orf203, C5orf47, C8orf88, CA1, CA5A, CADM4, CAMK4, CAMSAP2, CAPN11, CARD6, CATSPERT, CBARP, CBX3, CCDC126, CCDC14, CCDC18, CCDC88A, CCL25, CCNG2, CD177, CD80, CDC27, CDC45, CDCP2, CDH1, CDH15, CDH3, CDK5RAP3, CDKN1A, CDT1, CENPK, CGGBP1, CIMAP1C, CISH, CKM, CLDN4, CLSTN3, CNKSR3, CNPY2, CNTROB, COA1, COA5, COG2, COL1A1, COLEC11, COMMD3, COQ4, CPLX1, CPT1C, CRACDL, CREM, CRYAA, CRYBA4, CRYBB1, CSNK2A3, CSTPP1, CTF1, CYB561D1, CYTH2, DAPP1, DAZL, DCAF5, DCBLD2, DDX46, DGKD, DLG4, DMAP1, DMTF1, DNAH17, DNAJB5, DNAJC10, DNAJC17, DPEP2, DPF3, DPH5, DPYSL4, DRAM2, DRD4, DRP2, DTL, DTNBP1, DUSP4, DUSP5, DVL3, DYRK2, E2F4, EBF1, ECI2, EDN3, EEF2K, EFHC1, EFHD2, EHD4, ELMO1, ELOF1, ELOVL7, EMILIN2, EMP3, ENPP1, ENPP3, EP400, EPDR1, EPHA2, ERICH3, ERV3-1, ESF1, ESRRB, F11R, FAM131C, FAM184A, FAM227A, FANCD2, FBLN1, FBLN2, FBN1, FBXO41, FBXO9, FCRL1, FCRL2, FCRL3, FCRL4, FGFR4, FGR, FIRRM, FKBP14, FKBP3, FLG, FLNC, FN3K, FOSL1, FOSL2, FOXE3, FOXJ1, FOXP2, FOXRED1, FPGT-TNNI3K, FRMD5, FRS2, FSCN1, FSTL3, FTCDNL1, FUT1, FZD7, GABBR1, GADD45G, GALNT9, GARIN5A, GASK1A, GCSAML, GCSH, GEN1, GK5, GLRA3, GNG12, GOPC, GPC1, GPR137C, GPR176, GPT2, GRIA3, GRIK2, GSTA4, GYPB, H1-0, HACD2, HACL2, HAPLN2, HAUS5, HAVCR1, HHIPL1, HINT1, HJURP, HLF, HMGCS1, HNRNPD, HOMER3, HP, HPCAL4, HSPA1A, HTRA2, HYDIN, IFI30, IFI44L, IL13RA1, IL17REL, IL19, IL22RA1, IL4R, IMPDH2, INF2, ING5, INO80B, INTS6, INTS7, IQANK1, IQCC, IQGAP2, IRAK1BP1, IRAK4, IRF6, ITGA10, ITGB4, ITIH3, JAG2, JARID2, JKAMP, JPT1, KATNIP, KCNIP2, KCNK9, KDM4B, KIAA1217, KIF21B, KIF27, KIF4A, KIF7, KIFC1, KISS1R, KLF16, KLHL23, KMT5C, KRT8, KRTAP16-1, KTN1, L1CAM, LAMC3, LARGE1, LDB1, LGALS3, LIMK2, LIPG, LMF2, LMOD1, LMOD3, LONRF3, LOXL2, LRCOL1, LRRC41, LRRC4B, LRRC8A, LSM10, LTB4R, LY6G5B, LY9, LZTR1, MAGEA8, MAP3K7, MARVELD1, MARVELD2, MCAM, MCEMP1, MEPCE, MICB, MIOX, MLX, MMP15, MMP21, MMP9, MOB3B, MOGAT2, MORC4, MPIG6B, MPP7, MR1, MRGPRX4, MSX1, MTERF2, MUC1, MVD, MX1, MYBL1, MYH11, MYL12BP2, MYL9, MYO1D, MYO7B, N4BP3, NAGK, NDEL1, NDRG1, NDRG4, NDUFAF6, NECAB1, NECTIN2, NEDD4, NFASC, NHLRC1, NHSL1, NICN1, NKTR, NLRP2B, NMB, NOTCH2, NOTCH4, NPHP4, NPTX1, NR4A1, NRARP, NRIP1, NRP2, NRXN2, NTN4, OBSCN, OPTC, OR51B4, ORMDL1, OXCT2, OXSR1, P2RX6, P2RY11, PACSIN1, PALD1, PCCA, PCDHB15, PCP2, PCYT1A, PDE8A, PEBP4, PELI3, PFKFB3, PFKFB4, PHLDA2, PI16, PIK3C3, PIK3CB, PIPOX, PITPNM3, PKD2, PLAC8, PLAG1, PLAGL1, PLCH2, PLEKHG4B, PLGLB1, PLPP2, PLPP5, PLXNB1, PNMA8A, POLR3G, POM121L2, PPAN, PPM1M, PPP1R2C, PPP1R3C, PROC, PRSS50, PSD2, PTCH2, PTK2, PTPN1, PTPN5, PTPRB, PTPRH, PTPRK, PXDN, PXDNL, R3HDM4, RAB3IL1, RAI1, RALGAPA2, RALGDS, RAPSN, RASD2, RBM43, RCAN2, RDH14, RELCH, RELL1, RFNG, RGL4, RGMB, RGPD5, RGS16, RHBDD1, RHBDF1, RHOU, RIBC2, RIGI, RILP, RILPL2, RIN1, RLN3, RNASE3, RNF112, RNF157, RNFT1, RNGTT, RSPO1, RTL8C, S100A10, S100A14, S1PR2, SAPCD2, SATB2, SCML1, SCN3B, SCN5A, SCPEP1, SDK1, SEMA3B, SEMA3D, SEMA3F, SESN1, SFSWAP, SH2B2, SH3BP2, SHB, SHC1, SIPA1L3, SIRAL2, SLAMF1, SLC1A3, SLC22A13, SLC22A14, SLC25A30, SLC2A3, SLC38A1, SLC46A2, SLC4A1AP, SLC51A, SLC7A5, SLC9A1, SNPH, SNX33, SOCS3, SOCS6, SOX8, SPAST, SPATA20, SPATA21, SPATA24, SPDEF, SPRY4, SPTA1, SPTAN1, SRRM5, STARD7, STARD8, STK32B, SUN1, SYNGR4, SYT11, TANC1, TAS1R1, TAS2R5, TATDN2, TCEAL5, TCEANC, TCIRG1, TEKT3, TGM1, THYN1, TICAM1, TIMD4, TIMM10, TJP2, TMEM106B, TMEM132B, TMEM175, TMEM200A, TMEM88, TMPO, TNR, TNXB, TOP3A, TPR, TPTE2, TRAK2, TREML2, TRH, TRIM45, TRIM9, TRMT10A, TRPM1, TRPV3, TSPAN33, TTI1, TTLL3, TTYH2, TUBA1C, TUBB2A, TXN, UBA3, UBA7, UBE2E3, UBE2G2, UQCC1, USP18, USP2, USP33, USP6, VDR, VIM, VPS45, WASHC5, WBP1, WDR12, WDR25, WFDC2, WHR1, WIF1, WLS, WNK3, WNT11, WSCD2, XXYLT1, YBX2, ZBED5, ZBTB9, ZC3H11B, ZC3H12B, ZDHHC14, ZFHX4, ZHX1, ZMAT3, ZNF142, ZNF197, ZNF311, ZNF318, ZNF41, ZNF454, ZNF469, ZNF516, ZNF548, ZNF556, ZNF585A, ZNF76, ZNF792, ZNF91

Column: 2022_281869_LUTGE_SUPPL_TABLES4.xlsx-TP53-Unnamed_0; 2022_281869_LUTGE_SUPPL_TABLES4.xlsx-TP53-ID
Genes (232): AAMP, ABHD11, ACAP1, ADCY6, AEN, AIP, AKR1D1, ALAS2, AOC2, AOC3, ARPC1A, ARPC4, ASPM, ATP2A2, ATP2A3, ATP7B, ATP9A, ATPAF2, B3GAT1, BTAF1, C17orf114, C1QBP, C2, CA1, CCDC127, CD164L2, CD177, CD80, CD99L2, CDK12, CDS2, CEACAM8, CES3, CFB, CHRNA5, CLDN19, CLUH, CMYA5, COL2A1, COL5A2, COQ3, CPT1C, CRK, CRLS1, CTDNEP1, DAXX, DEFA4, DIPK1B, DPF3, DRG2, DVL2, EEFSEC, EFNA4, ELAC2, ELP5, ENPP3, EPHA4, EPS8L1, ESPNL, FAM110A, FAM184A, FCRL4, FIZ1, FLII, FOXRED2, FXR2, GAL3ST4, GCAT, GFUS, GJA3, GLE1, GLOD4, GNB4, GNPTG, GP6, GPAT3, GPS2, GPX7, GRIN2B, GRIN2D, GTPBP6, GYPB, HBB, HBD, HBM, HCAR1, HDHD3, HOXB4, HP, HYPK, IGF2BP2, IL1R2, INO80E, INTS15, IQANK1, IRF7, ITPK1, KALRN, KIAA0753, KIAA1217, KIF14, KIF7, KIFBP, KRTCAP3, LCN2, LMOD1, LRMDA, LRRC57, LRRC63, MAP2K4, MCM7, MDM2, MECOM, MED11, MEIS1, MIEF2, MKKS, MLN, MMP8, MPDU1, MRPL43, MRPS26, MTUS1, MUTYH, NAA38, NDUFA11, NDUFV2, NEURL4, NFYC, NLRP1, NOTCH1, NOTCH4, NRP2, NSUN5, NUP155, NUP88, OSTN, PAGE2B, PAK4, PANK4, PAX9, PDCD2, PELP1, PFN1, PGBD2, PMEPA1, PPM1D, PPP1R35, PRDM11, PRG2, PRMT2, PRPSAP2, PRRC2C, PTGIR, PTH2R, PTK7, PTPRB, RABEP1, RANGRF, RAP1GAP, RARRES2, REEP5, RNASEH2C, RNF157, RNF167, ROBO3, RPA1, RTN4RL1, RUNDC3A, SACK1A, SCML1, SEC24D, SENP3, SGF29, SGTB, SH2B2, SH3D19, SH3PXD2B, SHISA7, SHMT1, SHPK, SLC22A14, SLC25A11, SLC4A10, SLC52A2, SLC9A5, SMG6, SMIM24, SNX24, SPAG7, SPATA21, SPDEF, SPINK4, SPTLC2, STAP1, STX8, TBL1XR1, TCP11L1, TEX14, TFEC, TIA1, TLK2, TNFSF12, TOP3A, TPGS1, TPX2, TREML2, TRIAP1, TRIM16, TRIM45, TRIM46, TSPAN17, TWF2, TYROBP, UBXN2B, UFD1, USP49, VPS26B, VPS33A, VPS72, WNT7B, WRAP53, ZDHHC11, ZFAND2B, ZFHX4, ZMYND11, ZMYND19, ZNF16, ZNF19, ZNF503, ZNF517, ZSWIM7

Column: 2022_281869_LUTGE_SUPPL_TABLES4.xlsx-TP53-Symbol
Genes (232): AAMP, ABHD11, ACAP1, ADCY6, AEN, AIP, AKR1D1, ALAS2, AOC2, AOC3, ARPC1A, ARPC4, ASPM, ATP2A2, ATP2A3, ATP7B, ATP9A, ATPAF2, B3GAT1, BTAF1, C1QBP, C2, CA1, CCDC127, CD164L2, CD177, CD80, CD99L2, CDK12, CDS2, CEACAM8, CES3, CFB, CHRNA5, CLDN19, CLUH, CMYA5, COL2A1, COL5A2, COQ3, CPT1C, CRK, CRLS1, CTDNEP1, DAXX, DEFA4, DIPK1B, DPF3, DRG2, DVL2, EEFSEC, EFNA4, ELAC2, ELP5, ENPP3, EPHA4, EPS8L1, ESPNL, FAM110A, FAM184A, FCRL4, FIZ1, FLII, FOXRED2, FXR2, GAL3ST4, GCAT, GFUS, GJA3, GLE1, GLOD4, GNB4, GNPTG, GP6, GPAT3, GPS2, GPX7, GRIN2B, GRIN2D, GTPBP6, GYPB, HBB, HBD, HBM, HCAR1, HDHD3, HOXB4, HP, HYPK, IGF2BP2, IGL, IL1R2, INO80E, INTS15, IQANK1, IRF7, ITPK1, KALRN, KIAA0753, KIAA1217, KIF14, KIF7, KIFBP, KRTCAP3, LCN2, LMOD1, LRMDA, LRRC57, LRRC63, MAP2K4, MCM7, MDM2, MECOM, MED11, MEIS1, MIEF2, MKKS, MLN, MMP8, MPDU1, MRPL43, MRPS26, MTUS1, MUTYH, NAA38, NDUFA11, NDUFV2, NEURL4, NFYC, NLRP1, NOTCH1, NOTCH4, NRP2, NSUN5, NUP155, NUP88, OSTN, PAGE2B, PAK4, PANK4, PAX9, PDCD2, PELP1, PFN1, PGBD2, PMEPA1, PPM1D, PPP1R35, PRDM11, PRG2, PRMT2, PRPSAP2, PRRC2C, PTGIR, PTH2R, PTK7, PTPRB, RABEP1, RANGRF, RAP1GAP, RARRES2, REEP5, RNASEH2C, RNF157, RNF167, ROBO3, RPA1, RTN4RL1, RUNDC3A, SACK1A, SCML1, SEC24D, SENP3, SGF29, SGTB, SH2B2, SH3D19, SH3PXD2B, SHISA7, SHMT1, SHPK, SLC22A14, SLC25A11, SLC4A10, SLC52A2, SLC9A5, SMG6, SMIM24, SNX24, SPAG7, SPATA21, SPDEF, SPINK4, SPTLC2, STAP1, STX8, TBL1XR1, TCP11L1, TEX14, TFEC, TIA1, TLK2, TNFSF12, TOP3A, TPGS1, TPX2, TREML2, TRIAP1, TRIM16, TRIM45, TRIM46, TSPAN17, TWF2, TYROBP, UBXN2B, UFD1, USP49, VPS26B, VPS33A, VPS72, WNT7B, WRAP53, ZDHHC11, ZFAND2B, ZFHX4, ZMYND11, ZMYND19, ZNF16, ZNF19, ZNF503, ZNF517, ZSWIM7
